Paper: PMC12393714
Source: Rummagene, which extracts columns of genes from supplementary tables. Genes are given as human symbols even where the study used another organism, and not in the table's order.

Column: pbio.3003302.s010.csv--gene
Genes (50): ITM2C SLC39A2 SLC26A6 RPLP1 AKR1B1 ENTPD8 PLA2R1 EPAS1 LIMA1 PRSS12 RGCC CKB NEU1 PLEKHH1 NDRG1 TSPAN1 PAPLN CAPN6 RAB4A HEBP1 SLC37A2 PRR13 QPCT DNASE2 RPL26 IVNS1ABP TM4SF5 LAMA5 HEXA CTSZ CA4 MAGED1 SLCO2A1 C1QTNF4 SHTN1 HEXB F3 CYP11A1 EML4 ENPP5 MEST CSTB GRN DPPA5 PLBD1 FDX1 GLA BCAR3 RPL6 GPRC5B

Column: pbio.3003302.s011.csv--gene
Genes (58): CLDN4 GHITM DNM2 CA2 TMSB4X EIF4EBP1 NUPR1 CREG1 OPTN ELF3 SH3BGRL2 LAMP2 CTSA CTSD SDCBP2 STARD10 GM2A CTSB FTL TPT1 GATA3 PHYH MDH1 S100A14 SLC43A2 CST3 PERP SAT1 PSAP CHPT1 CRYL1 CLTA VAMP8 ATP6V1G3 CDH1 TFAP2A EIF1 RAB1A CST6 MAP1LC3B UBALD2 LGALS3 TOM1 CSTB UBE2B STAR CNDP2 ANXA1 H2AJ SLC7A4 SPTLC3 TACSTD2 ARPC1B HSPA5 ATP6V1G1 DSC2 CEBPB NAGA

Column: pbio.3003302.s012.csv--gene
Genes (86): HSPE1 MYL12B ATP5ME ISG15 NME2 PLAAT3 RAB11A ATP5MK GHITM S100A2 NDUFAB1 MICOS13 NDUFC2 PLAU KRT7 HSPA5 LAMB3 EIF4A1 POMP HTATIP2 WDR83OS COXFA4 HSBP1 TACSTD2 TMEM9 PPT1 ATP6V0B ERH RNASEK UQCRFS1 S100A1 TMSB4X ABCC3 ELOVL6 NUPR1 NPM1 PRDX3 B2M ARPC1B FDPS ATOX1 ARPC3 COX4I1 UQCRQ EIF4EBP1 ADIPOR1 S100A11 CNDP2 ISCA1 S100A6 FTL COX5A UQCRB CALR HSP90B1 SPINT1 FXYD3 OPTN GPX4 GABRP MIF CD63 MDK LAMTOR5 TKT ATP6V1G1 KRT18 ANXA5 VDAC2 CYCS COX7A2 SLC12A2 YWHAH LGALS3 SDCBP2 PSMA2 ANXA2 OAZ1 RPS27L ATP5MC3 CD47 HSPA8 CYP51A1 CEBPB SFT2D1 ATP5IF1

Column: pbio.3003302.s013.csv--gene
Genes (17): MT-ND1 MT-CO2 MT-CYB PSAP MT-ATP6 MGST1 CLDN4 CD9 LRPAP1 ATP6AP1 MT-ND3 MT-ND4 MT-CO1 MT-CO3 ATP1A1 MT-ND5 CDH1
